Source: Rummagene, which extracts columns of genes from supplementary tables. Genes are given as human symbols even where the study used another organism, and not in the table's order.

Genes (10): OSBPL5 OSBPL3 OSBP OSBPL9 OSBPL11 OSBPL7 OSBPL6 OSBPL2 OSBPL8 OSBPL10
Column: molecules-18-13666.nxml--Protein

Paper: PMC6270239
